Paper: PMC7862737
Gene lists read by software from the paper's tables and supplementary files (Rummagene). Names were converted to human gene symbols, whatever the organism studied; row order is not kept.

Column: iovs-62-2-6.nxml--Ag
Caption: sections were deparaffinized, rehydrated and incubated at 37°C with the primary antibodies (listed in **Table 1**)  Targets, Targeted Antigens (Ag), and Characteristics of Antibodies (Ab) Used in This StudyCD4CD8Granzyme bTIA-1CD20FOXP3CD1aCD68CD163PD-1GFAPPD-L1Ki67S100CD15SynaptophysinCD11bCD14CD34
Genes (11): FOXP3, TIA1, CD274, GFAP, CD8A, CD14, CD4, FUT4, CD34, CD163, CD68
